Gene lists read by software from the paper's tables and supplementary files (Rummagene). Names were converted to human gene symbols, whatever the organism studied; row order is not kept.

Genes (10): SLC30A1, SLC30A10, SLC30A2, SLC30A3, SLC30A4, SLC30A5, SLC30A6, SLC30A7, SLC30A8, SLC30A9
Column: jcav15p4686.nxml-Table_1-Unnamed_0

Paper: PMC11242337
